Paper: PMC13713803
Gene lists read by software from the paper's tables and supplementary files (Rummagene). Names were converted to human gene symbols, whatever the organism studied; row order is not kept.

Column: Supplementaryfile1.xlsx-Full_differential_proteomics_re-gene; Supplementaryfile1.xlsx-Full_differential_proteomics_re-gene_list
Genes (378): A2M, ABCC4, ACTR5, ADIRF, AFF4, AFP, AGAP2, AGGF1, AGTRAP, AHSG, ALB, ALG13, ANK2, ANKRD46, APOH, APOM, ARAP3, ARGLU1, ARHGAP11A, ARHGAP27, ARL6IP4, ASXL2, ATE1, ATG14, ATG4B, ATG4C, ATP1A2, ATP1A3, ATP1B2, ATP6V1G2, ATR, AUH, BACH1, BCL7B, BLOC1S6, BLTP3A, BMPR2, BPHL, BRIP1, BSN, C19orf33, C1orf35, C3, C8A, C8B, CABYR, CADM2, CAMK2A, CCDC138, CCDC50, CCN1, CCN2, CD58, CD63, CD68, CDC42SE1, CDK17, CDKL5, CDKN1A, CEP290, CETN3, CHPT1, CINP, CKB, CKMT1A, CLASRP, CNNM3, CNTN1, COA5, COP1, COX15, CPA4, CPLX1, CREB3L1, CREBBP, CRLF3, CRMP1, CRYL1, CSNK1G3, CTNND1, CXCL5, CXXC5, DCAF1, DCD, DCUN1D4, DENND2B, DERL2, DGAT1, DIAPH2, DKK1, DLG4, DMXL2, DNM1, DNM3, DNMT1, DOK1, DPY19L1, DTD2, DXO, DYNLT3, EPB41, ESAM, ESCO1, EVA1B, EYA4, FAM32A, FAM76A, FBLN1, FBRS, FBXO21, FCHSD1, FGG, FN1, FN3K, FTH1, FTL, FZD6, GALNT5, GC, GCC1, GLUL, GMEB1, GMFG, GNAO1, GNG2, GOSR2, GPD1, GPT2, GPX3, GRK5, H1-4, HASPIN, HAUS2, HAUS3, HAUS5, HBA2, HBE1, HEPH, HLA-C, HLCS, HMGA1, HMOX1, HPS3, HRNR, HSPA2, HSPB8, ICA1, ICE2, ID1, IFT74, INPP4A, INTS10, IQSEC1, IRAK4, IREB2, ITIH2, ITM2B, JAK1, KDM5A, KISS1, KLF10, KLF5, KMT2C, KRT1, KRT10, KRT14, KRT2, KRT5, KRT6A, KRT9, LAMC2, LAMP1, LAMP2, LBHD1, LHPP, LMNA, LPCAT3, LPIN3, LRCH1, LSAMP, LTF, LUC7L2, LUC7L3, LYN, MADD, MAP2, MAPDA, MAPK8, MAPKBP1, MAT2B, MCRS1, MDK, MED19, MEF2A, METAP1D, MFSD8, MGST3, MKRN1, MLX, MPHOSPH9, MPI, MPP2, MPRIP, MRNIP, MT1E, MTFR2, MTIF3, MTMR3, MTRF1L, MTRR, MYADM, MYO6, NAPB, NAV2, NCALD, NCAPH2, NCK2, NCOA2, NCOA4, NDRG2, NEBL, NEDD4, NEFL, NEFM, NEK2, NEK4, NFIL3, NKTR, NOTCH3, NXPE1, OAS2, OPCML, OSTM1, P4HA1, PACSIN1, PCBP4, PCNX3, PCP4, PDLIM3, PEX10, PI4K2B, PIK3CD, PIK3R1, PIP4K2B, PISD, PLBD2, PLCB1, PLG, PLP1, POLR3E, POMT1, PPIG, PRKAG2, PRKCB, PRKD1, PRPF38A, PRPF38B, PSMB9, PTDSS1, PTMA, PXK, PZP, RAB3A, RANBP10, RANBP3, RASA3, RBM39, REPIN1, REPS2, RHBDD2, RHOT1, RILP, RNF149, RNF187, RNF34, RNPS1, ROBO1, ROPN1L, RP9, RSRC1, RSRC2, RTN4, RXRA, SAC3D1, SAMD4A, SAMD9, SCAPER, SENP6, SEPTIN3, SEPTIN5, SERPINC1, SERPINE1, SERPINF2, SH3GL2, SH3KBP1, SIRT2, SLC19A1, SLC1A2, SLC25A44, SLC8A2, SLMAP, SLURP2, SMAD4, SMARCA4, SNAP25, SNAP91, SNRNP27, SNRNP48, SNX8, SOX9, SPRED2, SPTBN2, SREK1, SRRM1, SRSF11, SRSF2, STX1A, STX1B, STXBP1, SUB1, SYDE1, SYN1, SYN2, SYNGAP1, SYT1, TAF2, TBC1D15, TBC1D22A, TFPI2, TFRC, THBS1, TLK1, TM4SF1, TMCO4, TMEM192, TMEM258, TMEM39B, TMEM59, TMEM68, TMOD2, TNFRSF10D, TPPP, TPST1, TRIM4, TSPAN3, TSPYL2, TSR3, TTC28, TTC38, TUBA1A, TUFT1, TXNL4B, UBA52, UCKL1, UNC93B1, VAMP2, VAMP5, VDAC3, VSNL1, VTN, WASHC2C, XPC, YEATS2, YIPF6, YOD1, ZBTB4, ZCCHC17, ZFAND3, ZHX1, ZNF213, ZNF286A, ZNF410, ZNF532, ZNF580, ZNF691, ZNHIT1, ZRANB2, ZZZ3

Column: Supplementaryfile1.xlsx-Full_differential_proteomics_re-Gene_Name; Supplementaryfile1.xlsx-Full_differential_proteomics_re-gene_raw
Genes (381): A2M, ABCC4, ACTR5, ADIRF, AFF4, AFP, AGAP2, AGGF1, AGTRAP, AHSG, ALB, ALG13, ANK2, ANKRD46, APOH, APOM, ARAP3, ARGLU1, ARHGAP11A, ARHGAP27, ARL6IP4, ASXL2, ATE1, ATG14, ATG4B, ATG4C, ATP1A2, ATP1A3, ATP1B2, ATP6V1G2, ATR, AUH, BACH1, BCL7B, BLOC1S6, BLTP3A, BMPR2, BPHL, BRIP1, BSN, C19orf25, C19orf33, C1orf198, C1orf35, C3, C6orf47, C8A, C8B, CABYR, CADM2, CAMK2A, CCDC138, CCDC50, CCN1, CCN2, CD58, CD63, CD68, CDC42SE1, CDK17, CDKL5, CDKN1A, CEP290, CETN3, CHPT1, CINP, CKB, CKMT1A, CLASRP, CNNM3, CNTN1, COA5, COP1, COX15, CPA4, CPLX1, CREB3L1, CREBBP, CRLF3, CRMP1, CRYL1, CSNK1G3, CTNND1, CXCL5, CXXC5, DCAF1, DCD, DCUN1D4, DENND2B, DERL2, DGAT1, DIAPH2, DKK1, DLG4, DMXL2, DNM1, DNM3, DNMT1, DOK1, DPY19L1, DTD2, DXO, DYNLT3, EPB41, ESAM, ESCO1, EVA1B, EYA4, FAM32A, FAM76A, FBLN1, FBRS, FBXO21, FCHSD1, FGG, FN1, FN3K, FTH1, FTL, FZD6, GALNT5, GC, GCC1, GLUL, GMEB1, GMFG, GNAO1, GNG2, GOSR2, GPD1, GPT2, GPX3, GRK5, H1-4, HASPIN, HAUS2, HAUS3, HAUS5, HBA2, HBE1, HEPH, HLA-C, HLCS, HMGA1, HMOX1, HPS3, HRNR, HSPA2, HSPB8, ICA1, ICE2, ID1, IFT74, INPP4A, INTS10, IQSEC1, IRAK4, IREB2, ITIH2, ITM2B, JAK1, KDM5A, KISS1, KLF10, KLF5, KMT2C, KRT1, KRT10, KRT14, KRT2, KRT5, KRT6A, KRT9, LAMC2, LAMP1, LAMP2, LBHD1, LHPP, LMNA, LPCAT3, LPIN3, LRCH1, LSAMP, LTF, LUC7L2, LUC7L3, LYN, MADD, MAP2, MAPDA, MAPK8, MAPKBP1, MAT2B, MCRS1, MDK, MED19, MEF2A, METAP1D, MFSD8, MGST3, MKRN1, MLX, MPHOSPH9, MPI, MPP2, MPRIP, MRNIP, MT1E, MTFR2, MTIF3, MTMR3, MTRF1L, MTRR, MYADM, MYO6, NAPB, NAV2, NCALD, NCAPH2, NCK2, NCOA2, NCOA4, NDRG2, NEBL, NEDD4, NEFL, NEFM, NEK2, NEK4, NFIL3, NKTR, NOTCH3, NXPE1, OAS2, OPCML, OSTM1, P4HA1, PACSIN1, PCBP4, PCNX3, PCP4, PDLIM3, PEX10, PI4K2B, PIK3CD, PIK3R1, PIP4K2B, PISD, PLBD2, PLCB1, PLG, PLP1, POLR3E, POMT1, PPIG, PRKAG2, PRKCB, PRKD1, PRPF38A, PRPF38B, PSMB9, PTDSS1, PTMA, PXK, PZP, RAB3A, RANBP10, RANBP3, RASA3, RBM39, REPIN1, REPS2, RHBDD2, RHOT1, RILP, RNF149, RNF187, RNF34, RNPS1, ROBO1, ROPN1L, RP9, RSRC1, RSRC2, RTN4, RXRA, SAC3D1, SAMD4A, SAMD9, SCAPER, SENP6, SEPTIN3, SEPTIN5, SERPINC1, SERPINE1, SERPINF2, SH3GL2, SH3KBP1, SIRT2, SLC19A1, SLC1A2, SLC25A44, SLC8A2, SLMAP, SLURP2, SMAD4, SMARCA4, SNAP25, SNAP91, SNRNP27, SNRNP48, SNX8, SOX9, SPRED2, SPTBN2, SREK1, SRRM1, SRSF11, SRSF2, STX1A, STX1B, STXBP1, SUB1, SYDE1, SYN1, SYN2, SYNGAP1, SYT1, TAF2, TBC1D15, TBC1D22A, TFPI2, TFRC, THBS1, TLK1, TM4SF1, TMCO4, TMEM192, TMEM258, TMEM39B, TMEM59, TMEM68, TMOD2, TNFRSF10D, TPPP, TPST1, TRIM4, TSPAN3, TSPYL2, TSR3, TTC28, TTC38, TUBA1A, TUFT1, TXNL4B, UBA52, UCKL1, UNC93B1, VAMP2, VAMP5, VDAC3, VSNL1, VTN, WASHC2C, XPC, YEATS2, YIPF6, YOD1, ZBTB4, ZCCHC17, ZFAND3, ZHX1, ZNF213, ZNF286A, ZNF410, ZNF532, ZNF580, ZNF691, ZNHIT1, ZRANB2, ZZZ3

Column: Supplementaryfile1.xlsx-Full_differential_proteomics_re-PG_Genes
Genes (378): A2M, ABCC4, ACTR5, ADIRF, AFF4, AFP, AGAP2, AGGF1, AGTRAP, AHSG, ALB, ALG13, ANK2, ANKRD46, APOH, APOM, ARAP3, ARGLU1, ARHGAP11A, ARHGAP27, ARL6IP4, ASXL2, ATE1, ATG14, ATG4B, ATG4C, ATP1A2, ATP1A3, ATP1B2, ATP6V1G2, ATR, AUH, BACH1, BCL7B, BLOC1S6, BLTP3A, BMPR2, BPHL, BRIP1, BSN, C19orf25, C19orf33, C1orf198, C1orf35, C3, C6orf47, C8A, C8B, CABYR, CADM2, CAMK2A, CCDC138, CCDC50, CCN1, CCN2, CD58, CD63, CD68, CDC42SE1, CDK17, CDKL5, CDKN1A, CEP290, CETN3, CHPT1, CINP, CKB, CKMT1A, CLASRP, CNNM3, CNTN1, COA5, COP1, COX15, CPA4, CPLX1, CREB3L1, CREBBP, CRLF3, CRMP1, CRYL1, CSNK1G3, CTNND1, CXCL5, CXXC5, DCAF1, DCD, DCUN1D4, DENND2B, DERL2, DGAT1, DIAPH2, DKK1, DLG4, DMXL2, DNM1, DNM3, DNMT1, DOK1, DPY19L1, DTD2, DXO, DYNLT3, EPB41, ESAM, ESCO1, EVA1B, EYA4, FAM32A, FAM76A, FBLN1, FBRS, FBXO21, FCHSD1, FGG, FN1, FN3K, FTH1, FTL, FZD6, GALNT5, GC, GCC1, GLUL, GMEB1, GMFG, GNAO1, GNG2, GOSR2, GPD1, GPT2, GPX3, GRK5, H1-4, HASPIN, HAUS2, HAUS3, HAUS5, HBA2, HBE1, HEPH, HLA-C, HLCS, HMGA1, HMOX1, HPS3, HRNR, HSPA2, HSPB8, ICA1, ICE2, ID1, IFT74, INPP4A, INTS10, IQSEC1, IRAK4, IREB2, ITIH2, ITM2B, JAK1, KDM5A, KISS1, KLF10, KLF5, KMT2C, KRT1, KRT10, KRT14, KRT2, KRT5, KRT6A, KRT9, LAMC2, LAMP1, LAMP2, LBHD1, LHPP, LMNA, LPCAT3, LPIN3, LRCH1, LSAMP, LTF, LUC7L2, LUC7L3, LYN, MADD, MAP2, MAPDA, MAPK8, MAPKBP1, MAT2B, MCRS1, MDK, MED19, MEF2A, METAP1D, MFSD8, MGST3, MKRN1, MLX, MPHOSPH9, MPI, MPP2, MPRIP, MRNIP, MT1E, MTFR2, MTIF3, MTMR3, MTRF1L, MTRR, MYADM, NAPB, NAV2, NCALD, NCAPH2, NCK2, NCOA2, NCOA4, NDRG2, NEBL, NEDD4, NEFL, NEFM, NEK2, NEK4, NFIL3, NKTR, NOTCH3, OAS2, OPCML, OSTM1, P4HA1, PACSIN1, PCBP4, PCNX3, PCP4, PDLIM3, PEX10, PI4K2B, PIK3CD, PIK3R1, PIP4K2B, PISD, PLBD2, PLCB1, PLG, PLP1, POLR3E, POMT1, PPIG, PRKAG2, PRKCB, PRKD1, PRPF38A, PRPF38B, PSMB9, PTDSS1, PTMA, PXK, PZP, RAB3A, RANBP10, RANBP3, RASA3, RBM39, REPIN1, REPS2, RHBDD2, RHOT1, RILP, RNF149, RNF187, RNF34, RNPS1, ROBO1, ROPN1L, RP9, RSRC1, RSRC2, RTN4, RXRA, SAC3D1, SAMD4A, SAMD9, SCAPER, SENP6, SEPTIN3, SEPTIN5, SERPINC1, SERPINE1, SERPINF2, SH3GL2, SH3KBP1, SIRT2, SLC19A1, SLC1A2, SLC25A44, SLC8A2, SLMAP, SLURP2, SMAD4, SMARCA4, SNAP25, SNAP91, SNRNP27, SNRNP48, SNX8, SOX9, SPRED2, SPTBN2, SREK1, SRRM1, SRSF11, SRSF2, STX1A, STX1B, STXBP1, SUB1, SYDE1, SYN1, SYN2, SYNGAP1, SYT1, TAF2, TBC1D15, TBC1D22A, TFPI2, TFRC, THBS1, TLK1, TM4SF1, TMCO4, TMEM192, TMEM258, TMEM39B, TMEM59, TMEM68, TMOD2, TNFRSF10D, TPPP, TPST1, TRIM4, TSPAN3, TSPYL2, TSR3, TTC28, TTC38, TUFT1, TXNL4B, UBA52, UCKL1, UNC93B1, VAMP2, VAMP5, VDAC3, VSNL1, VTN, WASHC2C, XPC, YEATS2, YIPF6, YOD1, ZBTB4, ZCCHC17, ZFAND3, ZHX1, ZNF213, ZNF286A, ZNF410, ZNF532, ZNF580, ZNF691, ZNHIT1, ZRANB2, ZZZ3

Column: Supplementaryfile1.xlsx-FerrDb-overlapping_candidate_pr-Group
Genes (18): ALB, ATP6V1G2, BACH1, CDKN1A, FTH1, FTL, GPT2, HMOX1, IREB2, KDM5A, LAMP2, LPCAT3, MAPK8, NCOA4, NEDD4, PEX10, SIRT2, TFRC
